Source: Rummagene, which extracts columns of genes from supplementary tables. Genes are given as human symbols even where the study used another organism, and not in the table's order.

Genes (16): ATM C11orf65 CASP14 CASP8 CRABP2 DEFB103A DEFB4A DPEP1 DSG1 KRT14 KRT16 KRT6B NPAT PRB3 PRB4 S100A7
Column: biomedicines-12-01323.nxml-Table_1-Status

Genes (17): ATM C11orf65 C16orf82 CASP14 CASP8 CRABP2 DEFB103A DEFB4A DPEP1 DSG1 KRT14 KRT16 KRT6B NPAT PRB3 PRB4 S100A7
Column: biomedicines-12-01323.nxml-Table_2-Status

Paper: PMC11201234
